Paper: PMC8151728
Gene lists read by software from the paper's tables and supplementary files (Rummagene). Names were converted to human gene symbols, whatever the organism studied; row order is not kept.

Column: sensors-21-03310.nxml--Index_of_Nuggets
Caption: coating and breaders. After being coated, the nugget samples were frozen at −40 °C. **Table 2**  Texture sensations of seven chicken nuggets. Compared among nuggets, they were roughly evaluated when blending materials of coatingC1C2C3C4C5C6C7
Genes (6): C2, C3, C4A, C5, C6, C7
